Paper: PMC4733735
Source: Rummagene, which extracts columns of genes from supplementary tables. Genes are given as human symbols even where the study used another organism, and not in the table's order.

Column: CMJ-128-1618.nxml--Up-regulated_mRNA
Caption: We found 10 differentially expressed small noncoding RNAs transcripts; here, **2**  Top 10 down-regulated and up-regulated mRNAs in persistent postoperative hypertensives for APAuc004edk. 1CST2FABP4F13A1STK19uc021sme. 1uc003ekz. 1ENST000004 40528CYB5ADHCR7
Genes (6): CST2, CYB5A, DHCR7, F13A1, FABP4, WHR1
